Paper: PMC6246735
Gene lists read by software from the paper's tables and supplementary files (Rummagene). Names were converted to human gene symbols, whatever the organism studied; row order is not kept.

Column: Table_3.xlsx-Table_S3_Significant_Genes-Supplementary_table_S3
Caption: details of the individual expression profiles of the genes are provided in Supplementary Table **S3**  Complete gene list output from microarray analysis  Click here for additional data file
Genes (881): HERC6, SMCHD1, PSMB9, NBPF15, PSMB8, OPTN, THEMIS2, TRPC1, HK2, PHKB, PSMA6, UBE2G1, CASP7, TLR2, KDM7A, SLC35D1, RP2, GBP4, DDX60L, HP1BP3, TTC38, PPIP5K1, LPAR6, USP46, SCFD2, ATG2B, SLC9A7, MYD88, DDIAS, PSIP1, CUL4B, HDAC9, HACL1, HIBCH, CBLB, CEP120, CLMP, APOL3, STRBP, TDRD7, ESYT1, NIPAL2, FYTTD1, SLC16A9, BTC, NDUFV3, BRWD1, MUC13, SHC4, CAPN13, RPS5, CYP20A1, LGALS9B, KLHL2, CLEC2D, CHST6, FBXL4, DHX58, KLHDC7B, CASP5, DDB1, TAGAP, SERPINB11, CYP2B6, FCGR2C, STING1, JADE2, PEX1, DYNC2H1, NUDT19, ADH1C, BLZF1, ALOX15, NDUFS1, SLC11A2, SNX25, TRIM31, PARP12, CREB3L2, TRIM69, IRAK2, ADPRS, LDHB, SLC2A1, GLG1, FAM107B, MSH3, IFITM1, NSMCE1, TUT4, PHF11, FOXN2, ARSD, PTPRS, C21orf91, CMTM4, ENTPD4, RBL2, CDKL5, ZMYND8, PPARGC1A, TXNDC5, ELOVL5, MFSD6, IFIT5, CNP, NADSYN1, PDZK1IP1, ATRN, GPD2, PRKDC, CDK4, IFI44, USF1, AHNAK, MGAT5, VNN1, B2M, HCAR3, HLTF, SLC16A7, CDK17, RAB8B, PABIR3, INTS3, TRIB2, DDIT4L, ALDH6A1, LIFR, COPA, XAF1, IL15RA, SP140L, BIRC6, SLC25A39, MASTL, SOCS1, CASP8, ISG15, C6orf62, RPL12, APOD, HPGD, UBA6, RIPK3, IFI27, ATM, CTDSPL, QKI, NDRG1, ADAR, PPP2R3A, PYGL, TUBGCP5, AMFR, TTC39B, CAPN3, PARP8, AKR1A1, KREMEN1, EIF3E, SLFN12, TRANK1, VPS13D, HLA-E, TNFAIP8, TGFBR1, ISG20, BBS5, HCAR2, FAM171B, ZBP1, BCL2A1, STX11, EIF3L, NUDCD1, NUPR1, ACAT1, GPCPD1, RIOK1, IL7R, SORT1, PTPRF, HLA-C, GMPR, AGAP1, VEZF1, LY6E, EMSY, NDUFA9, TNFRSF10D, IFNL3, RBM11, TAP2, CDC42BPA, GCLM, GCA, PROCR, ABLIM1, MTOR, TNFSF13, ICAM1, CASP4, SLC1A5, SLC35E2B, PBX1, BMAL2, ABCA5, USP3, PLSCR2, PITRM1, IRF1, PLEKHA4, MLKL, CARD16, GOLGA8A, PRKRA, PGM1, STRIP2, CXCL10, TLR3, BRIP1, CSTB, JAK2, EXPH5, PIGG, CCL5, WHR1, TMEM171, STATH, MOB3C, GPT2, IFITM3, SP140, NEK7, TNFAIP6, DHX9, MYO9A, TMEM63C, PGAP1, WBP1, RAB3D, HECTD1, CALU, AIDA, VPS13B, RANGAP1, PLEKHS1, MLEC, CD68, HSD11B1, TRAFD1, IFI6, TGM1, SP110, RALGAPA2, GSDMB, CNTN3, SOX9, RIGI, PSMA2, ADH1B, NEK6, HFE, HOOK1, SAMD9L, EPHX1, PSMB10, GTPBP2, ATP2B1, CCL28, PCDHB14, PARP14, HLA-F, ANTXR1, PI4KA, RCN2, CPD, IFNB1, IFIT3, CYP2R1, REV1, CCL22, IL1RN, LRIG1, SAMD9, TTC39C, LAMP3, FBXO6, LYRM7, DSTN, ATP10A, HEATR9, GLIS3, FAP, ANXA3, BIRC3, PIK3AP1, SLC60A2, ZNF618, SLC4A7, GBP7, CEACAM1, SLC26A4, HLA-A, LGMN, KLHL24, SQOR, BMPR1B, CAT, HBEGF, IFI16, MAGED1, C1R, IFIT1, PATJ, BCL2L14, KRT39, YBX1, HOMER2, GXYLT2, STARD4, CEACAM8, CYP4X1, GALM, SCLT1, EFNA5, IFITM2, ANKFY1, PLEKHG7, UTP20, IRF7, FAS, HEATR1, KIAA0040, HSD17B3, DBT, NAP1L1, WDR12, CLTRN, ZNF267, SNX6, CLCC1, PARP1, RNF19B, EPGN, ANKIB1, SLC38A1, PARP10, FGD6, PER2, RASGEF1B, CYFIP2, RND3, FMR1, IGF1R, PCGF5, CPEB2, SETD3, GPR137B, XDH, SLC15A3, SPRR2A, NBPF1, BTN2A1, C1S, FBXO39, KRT23, MCUB, DOCK1, NAPA, ARHGDIB, BMERB1, SPATS2L, PLAC8, RPS23, EIF3F, PTPRG, MAVS, SLC12A2, RNF122, SLC25A28, SLC25A6, PML, DUOXA2, WDFY1, TNFSF13B, SLC26A2, ENOSF1, NKTR, ORAI3, TCF4, SLC16A4, SMARCC1, EHD4, HESX1, H2AZ2, BLTP1, NIN, ATP6V1C2, FNDC7, GLIPR1, ADGRA3, PLCB4, TMEM65, MMP13, MRGPRX3, SRSF6, DIS3L, PIK3CB, HERC5, MYO5C, HSPA4L, SCARB2, SULT1E1, GSTA1, SLC18B1, ECH1, SHISA5, ABI3BP, MDN1, PDE8B, TPD52L1, OAS2, HK1, PPIP5K2, BCKDHB, SP100, KYNU, ZMAT3, WNK1, GTF3A, SBNO1, CHD3, MAP2, GBP3, CH25H, TMX4, ZNF652, ORMDL1, PABPC1, RNPEP, LRP6, PRKD2, FAT2, EDNRA, MPDZ, BZW2, SLC9D1, PARP9, GPD1L, WASHC4, RMI1, SLC4A4, PRDX2, RPL6, TNFSF10, PHF20L1, SEMA3D, GSDMC, CFB, IARS1, MBNL3, ZBTB44, IVNS1ABP, STAT2, TRIM14, USP25, TNFRSF10A, ZNFX1, ZNF10, TMEM268, ISCA1, TINF2, UBE2L6, IDO1, PFKM, TAP1, HSH2D, TRIM21, UNC93B1, PPM1J, SHFL, SRI, MEIS1, BLTP2, PTPN4, PLSCR1, NBEA, GCH1, FGD2, GCG, FBXL20, CERK, PTPN13, TRIM38, RHOBTB3, TFCP2L1, NUDT3, RAB27B, EIF2AK2, RNF213, SH3BGRL2, ZC3H12C, VTCN1, TANC2, APEX1, BTN3A1, CDON, RIPOR2, BTN3A2, TSPYL2, RIOX2, ALCAM, ETV7, FYB1, RPS16, CD164, RPL26, APOL4, LGALS3BP, IQGAP2, PRPF8, EEF2, GPR180, NBN, FBXO21, ZNF146, N4BP1, ELP2, EIF4EBP2, TMEM168, NDUFA2, APOL1, ARFGEF1, GAPVD1, MXD1, YBX3, IFIT2, IFNL1, CYP2J2, IL36G, PLAAT4, RIPK2, TMEM106A, PHAF1, FRMD3, HS3ST3B1, NR3C2, DARS2, MBTPS1, LRPPRC, BAZ1A, ATPSCKMT, DYNLT1, TMEM62, AIM2, USP15, ELOVL7, C2orf66, MYH10, AGL, RBM43, PRKCA, FNDC3A, CRYL1, EREG, MOV10, HEPHL1, AKTIP, MRRF, NUB1, MCCC1, GBP2, ENAH, PLA2G12A, FER1L6, CTNNBL1, SERPINB9, SCNN1B, PELI2, MTFR1, PLCE1, ARFGEF2, PIAS2, FAM135A, EXT1, PDE7A, GBP6, ALDH7A1, BATF2, DAPP1, TMEM181, DTX3L, TMEM131, BAK1, SHOC1, SLFN5, NT5DC2, ALDH18A1, RIN2, CX3CL1, MIPEP, CASP1, GSTA4, RTP4, SLC28A3, YLPM1, RNF130, ARFGEF3, ACOX1, TMX1, KLHDC2, ZC3HAV1, ZFYVE26, PABPC4, PHF10, CCL20, WARS1, PSTPIP2, CXCL16, UST, GNAL, POGZ, PMAIP1, ELP1, HDX, LMAN1, OAS1, SLC16A1, PATL1, PPP1R3C, SIRPB2, CMPK2, CD47, MSI2, PCMTD2, MAN1A2, POLR2B, LAP3, MYCBP2, MX2, RBMS2, TMEM71, UNC13B, AKR7A2, DNAJA1, RRAGD, DNAJC4, UBE4B, HLA-G, TOR1B, RNF128, HSD11B2, ACACA, GBP1, ST6GALNAC2, GNPTAB, IL2RG, VEGFC, USP22, PLAAT2, PSME2, HNRNPH1, HDLBP, SETD7, DPY19L3, STARD5, GOLGB1, PSMA4, URB1, APOL6, SRRM2, RASGRP3, SELL, CLEC7A, GLUL, SLC25A5, SAMHD1, MX1, PLAUR, PRKAR2A, NOA1, APOBEC3F, LDB1, RNF114, SLC25A27, CXCL11, APOBEC3D, DUOX2, SPRING1, SUCLG1, EBLN2, SREK1, MUC15, MACF1, IKBKE, RNF152, DNAJC10, IL1A, RANBP17, AGBL2, RDH10, ATP7B, SOCS2, DCP1A, TANC1, CHAC1, GALNT3, TSHZ1, GLRX, HECTD4, SELENOP, PCYOX1, IGF2R, PRPF38B, PSD3, LRP1, H2BC21, XRN1, GPBP1, APOBEC3G, GAS1, TNIP1, OR52N4, ERMP1, CASD1, DYNC1H1, CXCL9, SORL1, STK17B, IFIH1, MTAP, USP18, SAT2, OASL, NMI, IFT80, ARGLU1, SIDT1, RICTOR, DDX60, HEATR5A, EFNA4, BTN3A3, SUGP2, EPSTI1, SARAF, BST2, ATP6V1B1, GCLC, ARAP2, STS, TMEM140, C4orf33, RBM6, KLK10, GLUD1, IFI44L, ZCCHC2, MRPS27, PRPS1, RELL1, IDE, CASP10, S1PR3, NNT, TFB2M, GBP5, VNN2, IFNL2, ELL2, GTPBP1, ZNF552, NFE2L3, HSPB1, NBAS, SERPING1, HLA-B, NLRC5, PDK3, NEDD4L, VPS13A, LRBA, HERC1, EYA2, SLC2A12, TRIT1, CCNA1, MTR, HIBADH, BRCA2, FTL, FAM114A1, IFI35, CROT, LAPTM4B, ATR, TRIM56, PPM1L, SLC27A2, SLC25A36, MAGI3, ABCC5, TM7SF2, TGM2, PDCD1LG2, GNB4, SPICE1, GPI, CPNE3, HYCC1, FH, HADH, LARP1B, ARL14, PPM1K, TENT5A, RPLP0, REPS2, ATP5PB, HACD3, CHMP5, PIGN, ARL9, ACE2, TPT1, SLC5A5, TLE4, R3HDM1, CPT1A, BIVM, PFKFB3, HUWE1, TRIM26, PLEK2, PNPT1, IRF2, PCCA, ADI1, MRPL3, APPL2, ABHD2, CMTR1, MTMR11, TMEM245, SLC40A1, BMPR2, GANAB, OAS3, CD38, TYMP, PCDHGB5, NOCT, DDHD1, RSAD2, AGTPBP1, FOCAD, CTSS, LGALS9, APOL2, PHACTR4, SCD5, MPHOSPH9, ACO2, ASAH2B, IFI30, NT5E, TRIM5, STAT1, GAN, OTUD4, CD274, PRKAA2, EIF3K, HSBP1L1, RBCK1, OGFR, SECTM1, IL33, ABCD3
